Paper: PMC12184188
Source: Rummagene, which extracts columns of genes from supplementary tables. Genes are given as human symbols even where the study used another organism, and not in the table's order.

Column: KONI_A_2518631_SM9900.docx-0-Target_Gene
Genes (10): CD276, CD44, CD70, EMP3, EPHA2, ERBB2, GAPDH, MMP2, PROM1, TACSTD2
